Paper: PMC12316136
Gene lists read by software from the paper's tables and supplementary files (Rummagene). Names were converted to human gene symbols, whatever the organism studied; row order is not kept.

Column: res-137-519-s004.xls-Ad-cemip-Gene_names
Genes (323): LIMA1, SPTAN1, ARPC1A, ACTR2, POLQ, CORO1C, RPL23, GJA1, CAVIN1, ASS1, CHCHD3, HNRNPL, HNRNPUL2, AP2B1, TAGLN2, KRT10, SLC25A3, PCBP2, MYH10, H4C1, MYO1B, PKM, MYO1E, PCBP1, RPL21, CCDC80, NUDT21, TPM4, UPF1, TSLIG3A, RPL38, RPS10, KRT19, CEMIP, DDX1, SLC25A4, CAPN1, RPS13, RPS18, RPL27A, FUS, RPL30, NPM1, ETFA, RPL32, YWHAQ, RPS2, ARPC5L, RACK1, RRBP1, ILF3, HSPA5, MYL6B, HNRNPH3, PYCR1, AHNAK, TPM3, FAM184B, HNRNPA1L2, KRT2, ANKHD1, HNRNPU, EEF1A1, VCL, H2AC1, DHX30, RPLP0, KPNB1, TMOD3, TPM2, FLNA, TUBA1B, CSRP1, ACTA2, CAPZA1, EIF3M, RPL17, SPTBN1, RPS23, RPS25, ACLY, RPS5, RPL27, SAMM50, NONO, MYO1D, RPL15, RPL13, PYHIN1, ARPC1B, PPP2R2B, RPS16, S100A4, RPS6, P4HA2, FLII, DDX3Y, MSN, CCT2, SLC25A5, H3C15, RPL7, AP2M1, KRT84, ANXA2, ACTB, CNOT12, ALB, RPS15A, RPS8, RPL14, H2BC12, MYL9, DLST, RPL35A, EIF3D, DIRAS2, MYH14, PABPC1, EIF3C, RPS27A, ASPH, RPS27, GNAI2, LIMCH1, PCDHAC2, SPG11, HSP90B1, MYO18A, RPS11, SFPQ, RPL34, SPECC1L, RPS26, CTTN, DDX17, SRSF3, PRRX1, ATP5F1A, TUBB4B, MYO5A, LMO7, FBXL13, RPL26, BFSP1, ARPC3, RPS3, KDM2A, RPS12, RAI14, PSIP1, TPM1, EEF1B2, HSPG2, CAPZA2, BGN, HSPD1, MYL12A, RPL13A, P4HB, ILF2, DDX3X, SLC25A13, EIF3L, RPL19, EWSR1, TFG, VIM, HNRNPH2, RPL35, ACTN4, IMMT, RPL10, EIF3I, SORBS2, HNRNPC, MYH9, CAPZB, PLEC, RPL22L1, RPS15, SLC25A1, KRT9, RPS17, FXR1, GDE1, CD44, ARPC4, TUBB2A, ELAVL1, LOXL1, MATR3, TLN1, EEF1G, H2AC12, THOC7, ATP5F1B, MACROH2A1, EIF3A, EIF4B, NAP1L1, UBAP2L, JAK1, MYO6, KRT1, ARPC2, ACTR3, FN1, RPL8, GOLIM4, H1-2, PPP1CB, CKAP4, EIF3B, PPP1R12A, MYO1C, RPLP1, RPL6, RPL3, PRDX1, GAPDH, EIF3K, RPS14, RPL4, ERH, ENO1, EIF3E, COPA, LSP1, KRT8, DBN1, HNRNPM, RPS9, SYNCRIP, RPS3A, TAF15, RPL36A, RPL31, CFL1, RPL7A, HNRNPF, EIF3F, RPS20, COPE, LRRC59, HNRNPUL1, ARPC5, PABPC4, RPL9, RPS24, RPL24, CAPRIN1, TUBB, THRAP3, PTBP1, COPB1, HTRA1, RPL18A, MPRIP, RPL10A, KANK2, RBM14, HSPA9, RPL12, HNRNPA3, DDX5, RPL5, KRT14, EIF3H, EEF2, H3C1, LMNA, MYH11, RPL23A, HNRNPDL, RPL36, RTCB, FSCN2, LDHA, RTRAF, PPIA, RPL11, H2BC11, CPNE3, LARP1, DHX15, DDX6, NFIX, YBX1, H2AZ1, ACTN1, RPL18, ACTG1, LGALS3, YWHAZ, CCT5, LACTB, MYL6, HSPA8, H3-3A, RAB10, GSN, PURA, SERBP1, EMILIN1, CHRAC1, SRP72, RPL37A, XRCC6, HDLBP, SERPINH1, U2AF1L4, EIF4A1, EIF3G, CALD1, HNRNPK, HSP90AB1, RPS4X, TRPM5, CLTC, HNRNPH1, RPL28, KHDRBS1
